Paper: PMC3953348
Gene lists read by software from the paper's tables and supplementary files (Rummagene). Names were converted to human gene symbols, whatever the organism studied; row order is not kept.

Column: 2045-3701-3-39.nxml--Human_MLL3
Caption: Some H3K4 methyltransferases are well conserved in different species. In yeast, the Set**1**  Subunit composition of H3K4 methyltransferase complexes in yeast and humanMll5HCF1OGTSTK38PPP1CAPPP1CBPPP1CCACTB
Genes (8): ASH2L KDM6A KMT2C NCOA6 PAGR1 PAXIP1 RBBP5 WDR5

Column: 2045-3701-3-39.nxml--Human_MLL4
Genes (7): ASH2L KDM6A NCOA6 PAGR1 PAXIP1 RBBP5 WDR5

Column: 2045-3701-3-39.nxml--Human_MLL5
Genes (7): ACTB HCFC1 OGT PPP1CA PPP1CB PPP1CC STK38
